Source: Rummagene, which extracts columns of genes from supplementary tables. Genes are given as human symbols even where the study used another organism, and not in the table's order.

Genes (6): CARM1, ZBTB7A, ARHGEF38, IRF1, RAVER1, ANAPC4
Column: fgene-16-1502839.nxml-TABLE_1-PP_H4_Coloc

Genes (81): CAT, INTS12, IL10RB, ICAM5, SPPL2C, CCR5, FUT2, TYK2, RAD50, MAMSTR, ZNF778, WNT3, GBA1, NAPSA, LRRC37A2, GSTCD, MUC1, OAS3, THBS3, ADAM15, ZGLP1, SFTPD, IFNAR2, DPP9, SLC6A20, COPS6, ACSF3, FYCO1, FBRSL1, MAPT, ZBTB7A, LRRC37A, SLC34A2, EFNA3, CRHR1, JAK1, SMARCA4, TMED1, ELF5, IFNAR1, LRRC2, ABO, TIMM29, YIPF2, ARL17A, NUTM2E, SACM1L, HIP1, NSF, ATP5PO, KANSL1, CCR1, IKZF3, ARHGAP27, NUTM2B, UBXN6, ID1, KCNC3, IZUMO1, CNPY4, FUBP1, FMNL1, MRPS6, CCR9, NTN5, CCR3, ATP11A, CXCR6, ACSL6, SLC22A31, XCR1, CCR2, CDH15, RASIP1, AP1M2, TIPE1, FDX2, LZTFL1, PLEKHM1, OAS1, CRIPTO
Column: DataSheet2.xlsx-TableS5-Unnamed_1

Genes (93): ACSF3, EFNA3, CRHR1, SPPL2C, TYK2, SMARCA4, INTS12, NSF, OAS3, JAK1, ZGLP1, CCR5, ELF5, ZBTB11, MAPT, CCR3, IFNAR2, ZCCHC4, TIPE1, IFNAR1, MAMSTR, KCNC3, SLC6A20, FMNL1, OAS1, LRRC37A, ZBTB7A, DTX1, TRAPPC14, THBS3, XCR1, CDH15, FYCO1, NTN5, CAT, RASIP1, ABTB2, KANSL1, CCR9, SLC34A2, SFTPA2, SENP7, DCST1, RAB2A, LRRC37A2, PLEKHM1, NXPE3, CRIPTO, CCR2, MUC1, EEF2, SNX19, ATP11A, COPS6, ATP5PO, ACSL6, ID1, GSTCD, ZNF3, SLC22A31, P4HA2, SLC2A6, ZSCAN21, MRPS6, SNRPD2, SACM1L, NAPSA, FUBP1, GBA1, CNPY4, PI4K2B, RAD50, ABO, TMED1, ARHGAP27, EFNA1, CXCR6, IL10RB, NCOR1, MAP3K14, LZTFL1, ZNF778, TAF6, ICAM5, AP1M2, DPP9, WNT3, CCR1, UBXN6, ICAM3, ARL17A, FDX2, FUT2
Column: DataSheet2.xlsx-TableS6-Unnamed_1

Genes (64): SLC2A6, DPP9, MUC4, DTX1, MAMSTR, CCR9, PLEKHA4, IFNAR2, EFNA1, CACFD1, KRTCAP2, CCR1, CCR2, SURF1, EFNA3, LZTFL1, ZBTB11, SLC6A20, MED22, GBA1, TIPE1, BCAT2, RASIP1, XCR1, NAPSA, GBGT1, UBXN6, CCR5, PPP1R15A, OAS1, KCNC3, ADAMTS13, NTN5, SCAMP3, ADAM15, FYCO1, ABO, PMF1, SLC50A1, ADAMTSL2, EFNA4, FUT2, SPHK2, NXPE3, STKLD1, SURF6, MUC1, TYK2, OAS3, PCNP, CXCR6, TULP2, CEP97, SENP7, THBS3, HCN3, FUT1, ID1, IL10RB, HSD17B14, DRC10, NFKBIZ, IZUMO1, MTX1
Column: DataSheet2.xlsx-TableS7-Unnamed_1

Paper: PMC11873281
